Source: Rummagene, which extracts columns of genes from supplementary tables. Genes are given as human symbols even where the study used another organism, and not in the table's order.

Genes (9): FN1 GAPDH MMP9 MYC NR0B2 NR1H4 TCF4 TJP1 VIM
Column: 41419_2020_2819_MOESM2_ESM.docx-1-Antibodies; 41419_2020_2819_MOESM2_ESM.docx-1-Source
Caption: were performed as described previously32. The sequences of primers were summarized in Supplementary Table **1**  Supplementary Tables

Paper: PMC7431544
